Paper: PMC11451805
Gene lists read by software from the paper's tables and supplementary files (Rummagene). Names were converted to human gene symbols, whatever the organism studied; row order is not kept.

Column: nihpp-2024.05.20.24307608v1.nxml-Table_2-Locus_name
Genes (19): ADD1 ELAVL2 EPHA5 FAM174B INSM2 IPO8 ITGA1 KCNIP1 MAD1L1 MAML1 MGAT4C MRE11 RIPOR1 RPS6KA5 SF3B4 ST3GAL3 SYMPK TMEM131 TUBG2

Column: nihpp-2024.05.20.24307608v1.nxml-Table_3-Gene_VEP
Genes (6): ELAVL2 INPP5A LRP1 NGF PHACTR1 TLX3

Column: media-3.xlsx-S3-Supplementary_Table_3_Fine-mapping_results_of_the_102_fine-map_regions_by_FINEMAP_using_either_in-sample_LD_26_regions_or_UKB-FG_reference_LD_76_regions
Genes (60): ADD1 ASTN2 BAZ1B CACNA1A CALCB CARF CORO7 CSF1R DGKZ ELAVL2 EPHA5 FAM174B FHL5 HOXB3 HPSE2 HTRA1 IFT43 INPP5A INPP5B INSM2 IPO8 IQCK ITGA1 ITGB5 KATNA1 KCNIP1 KCNK5 LRCH1 LRFN5 LRP1 LRRK2 MEF2D MGAT4C MPPED2 MRE11 MRGPRE MYO3B NSD1 PHACTR1 PLCE1 PRDM16 RBM20 RIPOR1 RPS6KA5 SF3B4 SLC24A3 SLX4IP ST3GAL3 SUGCT SYMPK TBC1D16 TEF TGFBR3 TJP2 TMEM51 TUBG2 YAP1 ZEB2 ZMYND8 ZNF462

Column: media-3.xlsx-S3-Unnamed_16
Genes (102): ADD1 ANO2 APLF ASTN2 ATOX1 C3orf38 CACNA1A CALCA CALCB CCDC88C CFDP1 CREB3 CSF1R CSTPP1 CTBP2 DENND5A DNAJA3 ELAVL2 EPHA5 EYA2 FAM174B FHAD1 FHL5 HOXB6 HPSE2 HTRA1 INPP5A INPP5B IPO8 IQCK IRAG1 ITGA1 ITGB5 KCNIP1 LMO1 LMX1B LRCH1 LRFN5 LRP1 MAD1L1 MAML1 MAPKAPK2 MEF2D MGAT4C MLLT10 MPPED2 MRE11 MRGPRE MRPL30 MYO3B NAB2 NGF NRTN NSD1 NTRK1 PDZRN4 PHACTR1 PHB1 PLCE1 PPCS PRDM16 RAET1G RALGAPA1 RBFOX1 RBM20 REST RIPOR1 RNF213 RPS6KA5 RSPH6A RUNX1 SERPINA1 SKI SLC24A3 SLC25A21 SLC44A4 SLC7A6 SLX4IP SRFBP1 ST3GAL3 SUGCT SV2A TBC1D16 TBC1D32 TBL2 TGFBR3 TJP2 TLX3 TMEM131 TMEM51 TNNI3K TTLL5 TUBG2 UTP11 WAC WDR12 YAP1 ZEB2 ZMYND8 ZNF408 ZNF462 ZNF652

Column: media-3.xlsx-S4-Unnamed_1
Genes (50): ADD1 ASTN2 CACNA1A CALCB CARF CORO7 CSF1R DGKZ ELAVL2 EPHA5 FAM174B FHL5 HOXB3 HPSE2 HTRA1 INPP5A INPP5B IQCK ITGA1 ITGB5 KCNIP1 KCNK5 LRCH1 LRP1 LRRK2 MEF2D MPPED2 MRE11 MRGPRE MYO3B NSD1 PHACTR1 PLCE1 PRDM16 RBM20 RIPOR1 RPS6KA5 SF3B4 SLC24A3 SLX4IP ST3GAL3 TBC1D16 TEF TGFBR3 TJP2 TMEM51 YAP1 ZEB2 ZMYND8 ZNF462

Column: media-3.xlsx-S4-Unnamed_14
Genes (236): ACD ACP2 ADAMTSL4 ADD1 ADRA2C AKIRIN1 ANXA9 APH1A APLF ARFGAP2 ARHGAP1 ARMS2 ARTN ATF6B ATP6V0B ATP6V0D1 BBS5 BIRC2 BMP8A BMPR2 BTBD16 C16orf86 C1QTNF4 C4B CA9 CACNA1A CANX CARF CARMIL2 CCDC107 CCDC24 CCND2 CD72 CDC42SE1 CDK5RAP3 CMTM3 CNNM1 COMMD7 CREB3 CSTPP1 CTRL CTSS CYB5R3 CYP2C8 CYP2C9 DDB2 DDR1 DPEP2 DPEP3 DUS2 DUS3L DYRK3 ECM1 ELMO3 ENKD1 ERICH2 EYA2 F2 FAAP20 FAM117B FAM174B FERRY3 FHAD1 FHL3 FHOD1 FNBP4 FOXG1 FXN GAD1 GBA2 GFOD1 GFOD2 GLP1R GNB5 GOLPH3L GPR83 GPRC5B GRK4 HINT2 HLA-B HLA-DOB HLA-DQA1 HLA-DQA2 HLA-DQB1 HLA-DQB2 HLA-DRB5 HMGXB3 HORMAD1 HOXB2 HOXB3 HOXB5 HOXB6 HOXB7 HPSE2 HSD11B2 HSPA1A HSPA1L HTR2A HTRA1 HTT ICA1L IFI27L2 INPP5A INPP5B IPO13 IQCK ITGA1 ITGB5 ITPK1 JCAD KCNA4 KCNE2 KCNK5 KCTD19 KLF9 KNOP1 LCAT LMO1 LRP1 LRP4 LRRC36 LRRK2 LY6G5C LYSMD1 LYVE1 MACF1 MAD1L1 MADD MAMDC2 MAML1 MATCAP1 MGAT4B MLLT10 MRE11 MRGPRE MRM2 MRPL10 MRPS21 MRPS6 MTF1 MYO3B NBEAL1 NCR3 NDUFS5 NES NEU1 NFATC3 NGF NOC3L NOL4L NOP14 NPR2 NR1H3 NUCKS1 ONECUT1 OXCT2 PABPC4 PACSIN3 PARD6A PDCD4 PHACTR1 PLA2G15 PLCE1 PLEKHA1 PNPO POLDIP3 POU5F1 PPT2 PRMT7 PRR15L PRRT1 PSKH1 PSMB10 PSORS1C2 RANBP10 RAPSN RBM20 RGP1 RIC3 RIMS1 RIPOR1 RNF213 RRP7A RUNX3 SEMA6C SERHL2 SF3A3 SGSH SH3BP2 SKAP1 SKIC2 SLC12A4 SLC24A3 SLC2A13 SLC5A3 SLC75A1 SLC7A6 SLC7A6OS SLX4IP SMC5 SMPD3 SNCAIP SP5 SPAG8 ST3GAL3 SVIL TARS2 TBC1D12 TBC1D16 TBC1D9B TGFBR2 TIGAR TIGD6 TJP2 TLN1 TM9SF4 TMC5 TMEM51 TMEM8B TPM2 TPPP3 TSNAXIP1 TSPAN2 UBE2E2 UFL1 UMPS UTP11 VPS35L WDR12 YAP1 ZCCHC14 ZDHHC1 ZEB2 ZFP90 ZNF408 ZNF462

Column: media-3.xlsx-S4-Unnamed_15
Genes (237): ACD ACP2 ADAMTSL4 ADD1 ADRA2C AKIRIN1 ANXA9 APH1A APLF ARFGAP2 ARHGAP1 ARMS2 ARTN ATF6B ATP6V0B ATP6V0D1 BBS5 BIRC2 BMP8A BMPR2 BTBD16 C16orf86 C1QTNF4 C4B CA9 CACNA1A CANX CARF CARMIL2 CCDC107 CCDC24 CCND2 CD72 CDC42SE1 CDK5RAP3 CMTM3 CNNM1 COMMD7 CREB3 CSTPP1 CTRL CTSS CYB5R3 CYP2C8 CYP2C9 DDB2 DDR1 DPEP2 DPEP3 DUS2 DUS3L DYRK3 ECM1 ELMO3 ENKD1 ERICH2 EYA2 F2 FAAP20 FAM117B FAM174B FERRY3 FHAD1 FHL3 FHOD1 FNBP4 FOXG1 FXN GAD1 GBA2 GFOD1 GFOD2 GLP1R GNB5 GOLPH3L GPR83 GPRC5B GRK4 HINT2 HLA-B HLA-DOB HLA-DQA1 HLA-DQA2 HLA-DQB1 HLA-DQB2 HLA-DRB5 HMGXB3 HORMAD1 HOXB2 HOXB3 HOXB5 HOXB6 HOXB7 HPSE2 HSD11B2 HSPA1A HSPA1L HTR2A HTRA1 HTT ICA1L IFI27L2 INPP5A INPP5B IPO13 IQCK ITGA1 ITGB5 ITPK1 JCAD KCNA4 KCNE2 KCNK5 KCTD19 KLF9 KNOP1 LCAT LMO1 LRP1 LRP4 LRRC36 LRRK2 LY6G5C LYSMD1 LYVE1 MACF1 MAD1L1 MADD MAMDC2 MAML1 MATCAP1 MGAT4B MLLT10 MRE11 MRGPRE MRM2 MRPL10 MRPS21 MRPS6 MTF1 MYO3B NBEAL1 NCR3 NDUFS5 NES NEU1 NFATC3 NGF NOC3L NOL4L NOP14 NPR2 NR1H3 NUCKS1 ONECUT1 OXCT2 PABPC4 PACSIN3 PARD6A PDCD4 PHACTR1 PLA2G15 PLCE1 PLEKHA1 PNPO POLDIP3 POU5F1 PPT2 PRMT7 PRR15L PRRT1 PSKH1 PSMB10 PSORS1C2 RANBP10 RAPSN RBM20 RGP1 RIC3 RIMS1 RIPOR1 RNF213 RRP7A RUNX3 SEMA6C SERHL2 SF3A3 SGSH SH3BP2 SKAP1 SKIC2 SLC12A4 SLC24A3 SLC2A13 SLC5A3 SLC75A1 SLC7A6 SLC7A6OS SLX4IP SMC5 SMPD3 SNCAIP SP5 SPAG8 ST3GAL3 SVIL TARS2 TBC1D12 TBC1D16 TBC1D7 TBC1D9B TGFBR2 TIGAR TIGD6 TJP2 TLN1 TM9SF4 TMC5 TMEM51 TMEM8B TPM2 TPPP3 TSNAXIP1 TSPAN2 UBE2E2 UFL1 UMPS UTP11 VPS35L WDR12 YAP1 ZCCHC14 ZDHHC1 ZEB2 ZFP90 ZNF408 ZNF462

Column: media-3.xlsx-S5-Unnamed_1
Genes (36): ASTN2 BAZ1B CALCB CARF CORO7 CSF1R DGKZ FHL5 HTRA1 IFT43 INPP5A INPP5B INSM2 IPO8 ITGA1 ITGB5 KATNA1 LRP1 MEF2D MGAT4C MRGPRE NSD1 PLCE1 RPS6KA5 SF3B4 SLC24A3 ST3GAL3 SYMPK TBC1D16 TEF TGFBR3 TJP2 TUBG2 YAP1 ZMYND8 ZNF462

Column: media-3.xlsx-S5-Unnamed_11
Genes (114): ACKR5 ACTG1 ACYP1 AKIP1 ANKRD36C ARHGAP9 ARHGEF11 ASTL ATP23 BOD1L2 BOLA1 BTBD16 CALCA CAPRIN2 CARF CARS2 CASQ2 CBR1 CCDC137 CCDC18 CCDC30 CENPM CLIC6 COASY CORO7 CTBP2 CYP2W1 DENND5A DGKA DNAJA3 DOP1B ENDOV EP300 ERICH3 F2 FHL5 FUT6 GART GNA12 HGS HMGXB3 IFT38 INPP5A IRAG1 ITGA1 ITGA7 IYD LATS1 LRP4 MACF1 MAD1L1 MEIOSIN MLH3 MLXIPL MMP9 MRGPRE MRPL12 MTMR11 MYO1A NAXD NEK9 NFKBIL1 NGF NRTN NSD1 NTRK1 OR13J1 PCMT1 PGR PLCE1 PPIC PRRC2A PVALEF RAD23B RAET1E RALGAPA1 RASSF9 REST RNF213 RPTOR RUNX1 SBF2 SEC23B SERPINA1 SETD4 SKIC2 SLC12A5 SLC25A10 SLC26A11 SON ST8SIA3 SUN1 TAC3 TACC2 TCF20 TMEM8B TNXB TRIM66 TRPM3 TSPAN10 TTC3 TTLL5 TTYH3 TUBG2 UBN1 UMPS WDR12 YLPM1 ZBTB39 ZC2HC1C ZC3H12D ZNF334 ZNF462 ZNF654

Column: media-3.xlsx-S5-Unnamed_18
Genes (344): ABHD16A ACKR5 ACO2 ACP2 ACTG1 ACYP1 ADAP1 ADRA2B AGER AKIP1 AMZ1 ANKRD36C APOM ARHGAP1 ARHGAP9 ARHGEF39 ARID5A ARL16 ARMS2 ASTL ATF6B ATP23 ATP6V0A1 B4GALNT1 BAG6 BCAR3 BCL7B BLOC1S1 BMP8A BMPR2 BOLA1 BRMS1L BTBD16 C11orf16 C16orf96 C1QTNF4 C3orf38 C4B CA9 CAPRIN2 CARD14 CARF CARS2 CASQ2 CBR1 CCDC107 CCDC134 CCDC137 CCDC18 CCDC30 CCR10 CD63 CDIP1 CENPM CEP131 CGGBP1 CHADL CHLSN CIAO1 CIMIP2B CLIC6 CNTNAP1 COASY COQ10A CORO7 COX19 CREB3 CSDC2 CSTPP1 CTDSP2 CTSS CYB5R2 CYP21A2 CYP27B1 CYP2C8 CYP2C9 CYP2D6 CYP2W1 DCTN2 DDB2 DENND5A DESI1 DGKA DLST DMPK DMWD DNAJA3 DNAJC28 DNTTIP1 DOP1B DR1 DTD1 DUS3L DUSP2 EEF1AKMT3 EGFL8 EIF2B2 ENDOV EP300 EZH1 F2 FAHD2A FAM117B FGFR4 FKBP10 FNBP1L FOXA3 FSCN2 GART GBA2 GINM1 GNA12 GPAT2 H2BC18 H4C14 HGS HINT2 HLA-B HLA-DOB HLA-DQA1 HLA-DQA2 HLA-DQB1 HLA-DQB2 HLA-DRB5 HMGXB3 HMOX2 HRCT1 HSD17B1 HSPA1A HSPA1B HSPB9 HTR1F ICA1L IFI27L2 IFNAR2 IFNGR2 IFT38 ING1 IPO8 ITGA1 ITGA7 ITGB5 ITPRIPL1 ITSN1 IYD KATNA1 KCNIP3 L3MBTL2 LATS1 LMAN2 LMAN2L LMTK1 LOC124904411 LOC128966744 LRP11 LRP4 LRRC71 LST1 LY6G5B LY6G5C LY6G6C MACF1 MAD1L1 MADD MARCHF9 MARS1 MBD6 MDK MEI1 METTL1 MGAT4C MGRN1 MLH3 MLXIPL MMP9 MPIG6B MRGPRE MRM2 MRPL12 MTMR11 MUC21 MXD3 MYO1A NAA60 NAB2 NAGA NAXD NBEAL1 NBPF19 NCR3 NDUFA6 NDUFAF8 NEK9 NEMP1 NES NEU1 NEURL3 NGF NMRAL1 NOC3L NOTCH4 NPLOC4 NPR2 NR1H3 NRIP3 NUP43 OTUD7B OXCT2 OXLD1 PABPC4 PACSIN3 PAM16 PAPPA PCMT1 PDE6G PGF PGR PHETA2 PIGP PLCE1 PLEKHH3 PLTP PMM1 POLR3H POU5F1 PPIC PPIL4 PRDM6 PRELID1 PRKAR1B PROM2 PSMC3IP PSORS1C1 PSORS1C2 PVALEF PYM1 QPCTL RAB24 RAET1E RAET1G RALGAPA1 RANGAP1 RAPSN RASSF9 RBBP9 RDH16 RDH5 REST RETREG3 RGP1 RIMKLA RNF213 ROGDI RPRD2 RPS26 RPS6KL1 SBF2 SCUBE2 SDR9C7 SEPTIN12 SEPTIN3 SETD4 SGSH SHISA8 SLC12A5 SLC25A10 SLC25A17 SLC26A11 SMDT1 SMIM45 SNU13 SNX2 SNX21 SNX24 SPAG8 SREBF2 ST13 ST8SIA3 STARD7 STAT6 STK33 SUN1 SUOX SV2A SYMPK SYS1 TAB2 TAC3 TACC2 TAP2 TBC1D12 TBL2 TCF19 TCF20 TEF TIGD6 TIMELESS TLN1 TMED10 TMED5 TMEM127 TMEM41B TMEM50B TMEM8B TMEM9B TMT1B TNFRSF13C TPM2 TRAP1 TRIM50 TRIM66 TSFM TSPAN10 TSPAN11 TTC3 TUBG1 TUBG2 UBN1 UFL1 ULBP2 UMPS VANGL1 VARS2 VASN VAT1 VPS45 WBP2NL WDR12 WDR45B WFDC3 WHR1 WNK4 XPNPEP3 YBX1 ZC2HC1C ZC3H12D ZC3H7B ZMYND12 ZNF408 ZNF462 ZNF500 ZNF514 ZNF597 ZNF654

Column: media-3.xlsx-S5-Unnamed_19
Genes (343): ABHD16A ACKR5 ACO2 ACP2 ACTG1 ACYP1 ADAP1 ADRA2B AGER AKIP1 AMZ1 ANKRD36C APOM ARHGAP1 ARHGAP9 ARHGEF39 ARID5A ARL16 ARMS2 ASTL ATF6B ATP23 ATP6V0A1 B4GALNT1 BAG6 BCAR3 BCL7B BLOC1S1 BMP8A BMPR2 BOLA1 BRMS1L BTBD16 C11orf16 C16orf96 C1QTNF4 C3orf38 C4B CA9 CAPRIN2 CARD14 CARF CARS2 CASQ2 CBR1 CCDC107 CCDC134 CCDC137 CCDC18 CCDC30 CCR10 CD63 CDIP1 CENPM CEP131 CGGBP1 CHADL CHLSN CIAO1 CIMIP2B CLIC6 CNTNAP1 COASY COQ10A CORO7 COX19 CREB3 CSDC2 CSTPP1 CTDSP2 CTSS CYB5R2 CYP21A2 CYP27B1 CYP2C8 CYP2C9 CYP2D6 CYP2D7 CYP2W1 DCTN2 DDB2 DENND5A DESI1 DGKA DLST DMPK DMWD DNAJA3 DNAJC28 DNTTIP1 DOP1B DR1 DTD1 DUS3L DUSP2 EEF1AKMT3 EGFL8 EIF2B2 ENDOV EP300 EZH1 F2 FAHD2A FAM117B FGFR4 FKBP10 FNBP1L FOXA3 FSCN2 GART GBA2 GINM1 GNA12 GPAT2 H2BC18 H4C14 HGS HINT2 HLA-B HLA-DOB HLA-DQA1 HLA-DQA2 HLA-DQB1 HLA-DQB2 HLA-DRB5 HMGXB3 HMOX2 HRCT1 HSD17B1 HSPA1A HSPA1B HSPB9 HTR1F ICA1L IFI27L2 IFNAR2 IFNGR2 IFT38 ING1 IPO8 ITGA1 ITGA7 ITGB5 ITPRIPL1 ITSN1 IYD KATNA1 KCNIP3 L3MBTL2 LATS1 LMAN2 LMAN2L LMTK1 LRP11 LRP4 LRRC71 LST1 LY6G5B LY6G5C LY6G6C MACF1 MAD1L1 MADD MARCHF9 MARS1 MBD6 MDK MEI1 METTL1 MGAT4C MGRN1 MLH3 MLXIPL MMP9 MPIG6B MRGPRE MRM2 MRPL12 MTMR11 MUC21 MXD3 MYO1A NAA60 NAB2 NAGA NAXD NBEAL1 NBPF19 NCR3 NDUFA6 NDUFAF8 NEK9 NEMP1 NES NEU1 NEURL3 NGF NMRAL1 NOC3L NOTCH4 NPLOC4 NPR2 NR1H3 NRIP3 NUP43 OTUD7B OXCT2 OXLD1 PABPC4 PACSIN3 PAM16 PAPPA PCMT1 PDE6G PGF PGR PHETA2 PIGP PLCE1 PLEKHH3 PLTP PMM1 POLR3H POU5F1 PPIC PPIL4 PRDM6 PRELID1 PRKAR1B PROM2 PSMC3IP PSORS1C1 PSORS1C2 PVALEF PYM1 QPCTL RAB24 RAET1E RAET1G RALGAPA1 RANGAP1 RAPSN RASSF9 RBBP9 RDH16 RDH5 REST RETREG3 RGP1 RIMKLA RNF213 ROGDI RPRD2 RPS26 RPS6KL1 SBF2 SCUBE2 SDR9C7 SEPTIN12 SEPTIN3 SETD4 SGSH SHISA8 SLC12A5 SLC25A10 SLC25A17 SLC26A11 SMDT1 SMIM45 SNU13 SNX2 SNX21 SNX24 SPAG8 SREBF2 ST13 ST8SIA3 STARD7 STAT6 STK33 SUN1 SUOX SV2A SYMPK SYS1 TAB2 TAC3 TACC2 TAP2 TBC1D12 TBL2 TCF19 TCF20 TEF TIGD6 TIMELESS TLN1 TMED10 TMED5 TMEM127 TMEM41B TMEM50B TMEM8B TMEM9B TMT1B TNFRSF13C TPM2 TRAP1 TRIM50 TRIM66 TSFM TSPAN10 TSPAN11 TTC3 TUBG1 TUBG2 UBN1 UFL1 ULBP2 UMPS VANGL1 VARS2 VASN VAT1 VPS45 WBP2NL WDR12 WDR45B WFDC3 WHR1 WNK4 XPNPEP3 YBX1 ZC2HC1C ZC3H12D ZC3H7B ZMYND12 ZNF408 ZNF462 ZNF500 ZNF514 ZNF597 ZNF654

Column: media-3.xlsx-S6-Unnamed_6
Genes (73): ADAMTSL4 ADD1 ARHGAP1 ASTN2 C3orf38 CALCB CFDP1 COL4A1 CORO7 CSTPP1 CTBP2 DENND5A DTL ELAVL2 ELFN1 EP300 EPHA5 EYA2 FGF6 GATA3 HOXB6 HTR2A HTRA1 IER3 INPP5B IQCK IRAG1 ITPK1 JAG1 KCNE2 LMO1 LMX1B LRP1 LRRK2 MAD1L1 MEF2D MLLT10 MPPED2 MRPS6 NAB2 NEU1 NGF NOL4L NRTN NSD1 PHACTR1 PHB1 PLCE1 POU3F1 PRDM16 PRKD1 PRL RBBP8 RIMS1 RUNX3 SAYSD1 SERPINA1 SLC24A3 SLC25A21 SRFBP1 SUGCT SYMPK TBL2 TGFBR3 TLX3 TMEM131 TRPM8 TSPAN2 TUBG2 UTP11 WAC ZCCHC7 ZMYND8

Column: media-3.xlsx-S7-Unnamed_7
Genes (30): ACYP1 CARF CASQ2 CCDC137 CCDC30 CENPM CTBP2 DENND5A EP300 F2 GNA12 IRAG1 LRP4 MACF1 MLH3 NFKBIL1 NGF NSD1 PLCE1 PPIC PRRC2A REST SERPINA1 SKIC2 SUN1 TCF20 TNXB TSPAN10 WDR12 ZC3H12D

Column: media-3.xlsx-S8-Unnamed_7
Genes (40): ADAMTSL4 APLF ARHGAP1 ARMS2 ASTN2 COL4A1 CSTPP1 CTCF EHMT2 ELAVL2 FBXO48 FGF6 HOXB3 HOXB6 HTRA1 INPP5B IRAG1 KCNE2 KCNK5 LMO1 LRP1 MAD1L1 MLLT10 MRGPRE MRPS6 NEU1 PHACTR1 PHB1 PLCE1 POU3F1 PRKD1 RBM20 RIPOR1 RUNX3 SAYSD1 SERPINA1 SLC24A3 SLX4IP TGFBR3 ZCCHC14
